Paper: PMC12571875
Gene lists read by software from the paper's tables and supplementary files (Rummagene). Names were converted to human gene symbols, whatever the organism studied; row order is not kept.

Column: 41590_2025_2291_MOESM2_ESM.xlsx-Gene_panel-Supplementary_Table_1_Gene-panel_designed_for_the_identification_of_different_kidney_cells_immune_cells_and_glomerulonephritis_driving_genes
Genes (69): CD226, ACKR3, C1QC, CCL21, ACTA2, CCL4, ACSM3, CD28, ARG1, BHLHE40, C5AR1, CD247, CCL2, CD163, ATF6, ATF5, ADAMTS5, ARHGAP15, CCR6, ALDH1A2, ATF3, C5, C1QB, ANGPT2, AFDN, ATP6V0D2, BMP7, CCR8, CD2, CCL3, AQP1, BNC2, CCL19, ABR, BTLA, C4A, ABCC3, CD14, CCR9, AHR, CCL26, CD200, AREG, CD177, BATF3, CALB1, CCN2, CD19, CD27, C3, CCR3, CD1C, CD209, CCR7, AQP2, BCL11B, CCL18, C7, CCL20, APBB1IP, CCL5, CCR2, ADAM17, ATF4, CAMK1D, CCR4, BCL6, CCL7, ASCL2

Column: 41590_2025_2291_MOESM2_ESM.xlsx-Gene_panel-Unnamed_1
Genes (69): CXCL16, CXCL1, CD33, CDKN1A, CD96, CTLA4, CD69, CFH, CD79A, CDH6, CD3E, CLDN1, CXCL13, CD4, CD3G, CFTR, CTHRC1, CXCL2, CIITA, CXCL10, CLU, CLEC10A, CDH13, CNN1, CX3CR1, COL8A1, COL6A3, CDK4, CREB5, CSF3, CUBN, CD40LG, CXCL11, CD99, CXCR3, COL16A1, CD8A, CSF1R, CSF1, CSF2RB, CORO1A, CLEC4C, CSF2RA, CD38, CDH2, CXCL8, CD93, CXCL5, CXCR2, CD74, CD86, CSF2, CXCL12, CRK, CEACAM1, CXCR4, COL3A1, CXCL9, CLEC9A, CPA3, CXCR5, COL1A1, CD44, CRKL, CHST11, CX3CL1, CXCL3, CD3D, COL7A1

Column: 41590_2025_2291_MOESM2_ESM.xlsx-Gene_panel-Unnamed_2
Genes (69): DNM1, IGFBP6, IL10RA, ICAM1, FUT7, EIF2AK1, IKZF2, IFNGR1, EDN1, HIF1A, FUT4, EGFL7, FOXP3, GZMB, FYB1, EIF2AK2, GZMA, FLT1, FCRL5, IFNA1, IL10, HAVCR1, FASLG, EIF2AK3, FAP, FCGR3B, DEFB1, GPR183, F11R, IL12B, FABP5, CXCR6, FAS, CYBB, FCGR3A, DACH1, DUSP6, FGF13, DPYSL3, IGFBP5, IL12A, FCER1G, IFNB1, ID3, ICOS, FN1, GZMH, DDIT3, GPX3, GNLY, EIF2AK4, FCER1A, FOXN3, HMGB1, EMCN, HAVCR2, FGFBP2, ICOSLG, DOCK8, GATA3, DEFA1, EIF2S1, DES, GZMK, FPR3, ESAM, IFNGR2, DEFB4A, IFNG

Column: 41590_2025_2291_MOESM2_ESM.xlsx-Gene_panel-Unnamed_3
Genes (69): IL2RB, ITGAX, IL18, IL13, IL17F, IRF7, IL15, ITGA8, ITGA2, IL18R1, IL9R, IL18BP, IL3RA, IL6R, IRF8, KLF2, IL6ST, IL1R1, ITGAM, IL12RB1, IL21, IL13RA1, IL7R, IL6, IL24, ITGAE, IRF5, IL1B, ITGAL, IL21R, JAG1, ITGA11, IL2, IL5, KLF3, JAM2, ITGA1, IL17RC, IL17RB, IRF4, IL4R, IL26, ITGB1, KIT, IL17A, JUN, IL17RA, ITGB8, JAM3, IL2RG, KDR, IL33, IL23R, IL12RB2, KCNJ15, KIRREL1, KLRC1, IL2RA, IL4, IL5RA, KLRB1, IL32, IL33R, ITGB2, IL9, JCHAIN, ITGA4, IL23A, IL22

Column: 41590_2025_2291_MOESM2_ESM.xlsx-Gene_panel-Unnamed_4
Genes (69): MMP7, MPO, PARP8, MMP13, PDE1C, NRP1, NCR3, LAG3, MT2A, MZB1, MMP3, PDGFB, NCAM1, MUC5AC, MS4A2, NOX4, KLRF1, PECAM1, LRG1, MSN, LIF, KLRG1, NCR2, MUC5B, NMI, MAF, NKG7, LTBP2, NPHS2, MRC1, LATS2, NOS2, MGP, MS4A1, PDPN, NFATC2, LAPTM5, PDGFRB, PDCD1, LRP2, MYO1G, MMP9, NNMT, KLRD1, MKI67, NT5E, NPNT, OXR1, LCP2, NR4A1, LTB, OAS3, LEF1, KLRG2, LYZ, NRXN1, NOD1, KLRK1, P2RX7, MMP1, NTN4, LSP1, OLFML2B, NRG3, NCR1, LYVE1, LUM, PDGFA, MMP14

Column: 41590_2025_2291_MOESM2_ESM.xlsx-Gene_panel-Unnamed_5
Genes (69): POU2AF1, SIRPA, PTPRC, RIPK2, SLC26A4, RUNX3, RAMP1, SLC13A1, SLC12A2, ROBO1, RBCK1, SERPINE1, RAMP3, RORA, PTPN22, PLAUR, S100A6, PLXDC2, SLC5A12, RUNX1, SLC5A2, S100A9, PIGR, SLC14A1, S1PR4, PTGS2, PTGDR2, SEMA5A, PPP1R15A, SLC4A9, SELENOK, SIPA1, PRKCH, SELE, PTPRD, PROX1, PIK3CD, SIGLEC8, SEMA4D, RNASE2, S1PR3, PIK3CG, PTPN6, SLC12A3, PNP, PRICKLE1, S1PR5, SLC12A1, PODXL, RAC2, SEMA6A, PLVAP, PLOD2, RGS1, PLCG2, PPP1R15B, SLC22A8, SELP, PFKP, SLC4A1, SKAP1, RORC, PRF1, S1PR1, REN, PLEC, PRDM1, SELL, PRTN3

Column: 41590_2025_2291_MOESM2_ESM.xlsx-Gene_panel-Unnamed_6
Genes (59): VCAM1, SLIT2, SLPI, TNFSF8, VASP, VSIG4, TACSTD2, TYROBP, SPI1, STMN1, TCF7, SOD2, THEMIS, VCAN, XCL2, TBX21, WT1, TRAF3IP2, TNF, TOP2A, TRAFD1, TYMP, TGFBI, TNFRSF18, XCR1, TNC, TNFAIP2, TAGLN, STAT6, TNFSF10, TNFSF14, XG, TNFSF13B, VIM, TPSAB1, TENT5C, SLFN12L, XCL1, TIGIT, UMOD, NCOR2, TKT, VEGFA, TGFBR2, ZNF683, STAT3, TGFB1, STAT4, TNFSF11, ZEB2, TIMP1, STAT1, SLCO2B1, SLCO2A1, TOX, TGFBR1, SLC8A1, ZAP70, TRAF6
